Paper: PMC3870983
Source: Rummagene, which extracts columns of genes from supplementary tables. Genes are given as human symbols even where the study used another organism, and not in the table's order.

Column: 1471-2164-14-800.nxml--MLST
Caption: sulfonamide antimicrobials. Plasmid pSTM2 did not have any antimicrobial resistance genes but contained a **4**  IncI1 plasmid sequences analysed in this studyST11ST13ST14NovelST15ST12ST27ST19ST31ST16ST69ST7ST26ST3
Genes (8): ST14 ST13 CDK2AP1 MMP11 ST7 KLF6 IL24 RECK
